Paper: PMC13751611
Source: Rummagene, which extracts columns of genes from supplementary tables. Genes are given as human symbols even where the study used another organism, and not in the table's order.

Column: 42003_2026_10429_MOESM3_ESM.xlsx-3A-H1299_Relative_expression_GA-Unnamed_7; 42003_2026_10429_MOESM3_ESM.xlsx-3A-H1703_Relative_expression_GA-Unnamed_7; 42003_2026_10429_MOESM3_ESM.xlsx-3E-A549_Relative_expression_GAP-Unnamed_7; 42003_2026_10429_MOESM3_ESM.xlsx-3E-PC-9_Relative_expression_GAP-Unnamed_7
Genes (5): ACSL4, FTH1, GAPDH, GPX4, NCOA4
